Paper: PMC4714860
Gene lists read by software from the paper's tables and supplementary files (Rummagene). Names were converted to human gene symbols, whatever the organism studied; row order is not kept.

Column: v1.xml-Table_2-Gene
Genes (9): ABCC2, APOE, BUD13, FUT2, LIPC, LRP2, MCEE, PCCA, PLB1
